Paper: PMC5137163 (part 3 of 4)
Gene lists read by software from the paper's tables and supplementary files (Rummagene). Names were converted to human gene symbols, whatever the organism studied; row order is not kept.

Column: srep37637-s6.xls-F3A2-GeneSymbol
Caption: Supplementary Dataset 1
Genes (987): A2M, ABCA7, ABCC6, ABCC9, ABI3BP, ABTB2, ACAN, ACOT1, ACP5, ACTA2, ACTC1, ACTG2, ADAMTS15, ADAMTS16, ADAMTS5, ADAMTS7, ADAMTS8, ADAMTSL1, ADCY1, ADGRD1, ADGRG6, ADH1B, ADIRF, ADM, ADM2, ADRA1B, ADRA2A, AEBP1, AFF3, AGAP5, AGT, AGTR1, AJAP1, AK4, ALDH1A1, ALDH1A3, ALX1, ALX3, ALX4, AMACR, AMPH, AMY2B, ANGPT1, ANLN, ANO3, ANO4, ANOS1, ANPEP, APBA1, APBB1IP, APCDD1, APELA, APOD, APOL1, APOL3, AQP3, AQP9, ARHGAP26, ARHGAP42, ARHGDIB, ARHGEF6, ARL17A, ARL4C, ARL4D, ARSL, AS3MT, ASB5, ASF1B, ASPA, ASPM, ATAD5, ATF3, ATP1B1, ATP6V1G2, ATRAID, AURKA, AURKB, B3GALT2, B4GALNT1, BAALC, BATF2, BCL7A, BDNF, BGN, BHLHE22, BIRC5, BLM, BMP2, BMP2K, BMP4, BMP6, BPI, BRCA1, BRINP1, BRIP1, BSCL2, BST2, BTN3A2, BTN3A3, BUB1, BUB1B, C10orf105, C11orf87, C11orf96, C17orf107, C1QTNF1, C1QTNF3, C1QTNF6, C1orf115, C1orf198, C3orf80, C4A, C4B, C6orf132, CA11, CACNB4, CADM1, CAMK1D, CAPG, CASP10, CASS4, CBLN3, CBS, CCDC136, CCDC144A, CCDC158, CCDC25, CCDC69, CCDC85A, CCN1, CCN4, CCNA2, CCNB1, CCNB2, CCZ1B, CD24, CD34, CD36, CD40, CD68, CDC20, CDC25A, CDC6, CDCA2, CDCA3, CDCA5, CDCA8, CDH3, CDK1, CDT1, CEMIP, CENPA, CENPE, CENPF, CENPI, CENPM, CENPU, CEP152, CEP55, CES1, CFAP263, CFB, CFI, CFL2, CGREF1, CH25H, CHAF1B, CHDH, CHI3L1, CHRDL1, CHRM2, CIB2, CILP, CILP2, CITED2, CKAP2L, CLEC11A, CLEC14A, CLEC2B, CLEC3B, CLSPN, CLSTN2, CLU, CLUL1, CNKSR2, CNKSR3, CNN1, CNTN4, COBLL1, COL14A1, COL15A1, COL26A1, COL4A1, COL4A4, COL8A1, COL8A2, COLGALT2, COMP, CORO2B, CP, CPA3, CPA4, CPE, CPNE7, CPNE8, CPT1C, CPXM2, CRACD, CREB5, CRYBB2, CRYL1, CSDC2, CSMD1, CSRNP3, CSRP1, CTSF, CTSH, CTSZ, CX3CL1, CXCL1, CXCL14, CXCL16, CYBA, CYP2E1, CYP2W1, CYS1, CYYR1, DAB1, DACT1, DAPK1, DBP, DCLK2, DDAH1, DDIAS, DDIT4L, DEF6, DEPDC1, DEPDC1B, DES, DHRS7C, DIAPH3, DKK1, DLGAP5, DLK2, DLL1, DMD, DNAJC6, DOK5, DPYSL4, DTL, DUSP4, DUSP6, E2F1, E2F7, EBF2, EBF3, EDN1, EEF1A2, EFHD1, EFNB2, EGFL7, EGLN3, EGR2, EGR3, EIF3CL, EIF5AL1, ELAPOR2, ELFN2, EMX2, ENAH, ENC1, ENDOD1, ENPEP, ENPP2, EPAS1, EPDR1, EPHA4, EPHA5, EPHB2, EPHB6, EPS8L1, ERAP2, ERCC6L, EREG, ERFE, ESCO2, ESPL1, ESR1, EXO1, EXPH5, EXTL1, EYA1, F2RL1, F2RL2, F8A1, FABP5, FADS3, FAM111B, FAM131B, FAM162B, FANCA, FANCI, FBLN1, FBN2, FBP1, FEN1, FERMT3, FGF1, FILIP1L, FKBP7, FLT1, FMNL1, FMNL2, FMO1, FMO3, FMO4, FNDC1, FOXC1, FOXF1, FOXL2, FOXL2NB, FOXM1, FRAS1, FRMD3, FST, FSTL5, FUCA1, FXYD1, FXYD5, FXYD6, FZD8, GAA, GABBR2, GABRE, GAL, GALNT16, GALNT17, GALNT3, GAP43, GATD3, GBP1, GBP3, GBP4, GCNT4, GCOM1, GDF10, GEM, GIMAP2, GINS2, GINS4, GLP2R, GLT8D2, GNAO1, GPC3, GPC4, GPC6, GPR153, GPX7, GREM2, GRID1, GRIP2, GRK3, GRN, GSG1, GTF2H2, GTSE1, GULP1, H2AC19, H4C14, HACD1, HAND2, HAPLN3, HAS3, HBA1, HCFC1R1, HDAC9, HELLS, HGF, HHEX, HIC1, HJURP, HLA-A, HLA-B, HLA-C, HLA-DPA1, HLA-DPB1, HLA-E, HLA-F, HLX, HORMAD1, HOXA13, HOXC10, HOXC11, HOXC12, HOXC4, HOXC6, HOXC8, HOXC9, HPSE2, HSD17B2, HSPA2, HSPB3, HSPB7, HTRA1, HUNK, HYDIN, ICAM1, ID1, ID4, IDUA, IFI44L, IFITM1, IGF1, IGF2BP3, IGFBP2, IGFBP3, IGFBP5, IGFBP6, IGSF10, IL15RA, IL16, IL17RB, IL1B, IL1RAPL1, IL2RB, IL33, IL6R, IL7, IMPA2, INHBB, INKA2, INPP4B, IQGAP3, IRX1, IRX2, ISG20, ISLR, ISY1-RAB43, ITGA11, ITGA2, ITGA9, ITGB4, ITM2B, JAM2, JCAD, JCHAIN, JPH2, KBTBD11, KCNA4, KCND3, KCNH1, KCNH2, KCNH5, KCNJ12, KCNJ2, KCNJ8, KCNMA1, KCNMB2, KCNN2, KIAA1217, KIAA1549L, KIAA1671, KIAA1755, KIF13B, KIF14, KIF18B, KIF20A, KIF23, KIF2C, KIF4A, KIFC1, KISS1, KIT, KLF12, KLF2, KLHL3, KNL1, KNSTRN, KRT18, KRT19, KRT34, KRT8, KRT81, KRTAP1-5, L1CAM, LAMC3, LANCL3, LBH, LCTL, LDLRAD4, LEP, LEPR, LGALS3BP, LGR4, LHX9, LIMCH1, LIPC, LMNB1, LMNTD2, LNX1, LOXL3, LPAR4, LRATD2, LRFN5, LRRC17, LRRC3, LRRC8B, LSAMP, LTBP1, LTK, LXN, LY6E, LY6K, LYNX1, LYPD1, MAF, MALL, MAMDC2, MAMSTR, MAN1C1, MAN2C1, MANSC1, MAOA, MAOB, MAP6, MAP7, MAP7D3, MAPT, MARK1, MATN2, MATN3, MBNL3, MC1R, MCAM, MCM10, MCM4, MCM5, MCTP2, MDGA1, MELK, MEOX2, MEST, METTL24, MFSD6, MGAT5B, MGP, MICA, MICAL1, MID1, MKI67, MKX, MLPH, MMP11, MMP3, MPPED2, MRAP2, MSX2, MT1B, MT1X, MT2A, MTUS1, MYBL1, MYBL2, MYH10, MYH11, MYL3, MYL9, MYO3B, MYOCD, MYZAP, NAALAD2, NAIP, NALF1, NAP1L2, NAV3, NBL1, NBPF26, NCALD, NCAM1, NCAM2, NCAPG, NCAPG2, NCAPH, NCKAP5, NDNF, NEIL3, NEK2, NETO1, NEURL1B, NFE2, NFE2L3, NFIB, NIBAN1, NID2, NLGN4X, NOVA1, NPC2, NPIPA2, NPIPA5, NPIPA8, NPIPB15, NPTX2, NPTXR, NPW, NR1D1, NR4A3, NRG1, NRXN2, NRXN3, NTN1, NTN4, NTRK2, NUF2, NUSAP1, NUTM2E, OCIAD2, OCLN, ODAD2, OIP5, OLFML1, OLFML3, OLR1, OMD, ORC6, OSBPL10, PABPC4L, PALLD, PALMD, PAM, PAMR1, PAPPA, PAQR4, PBXIP1, PCDH10, PCDH7, PCOLCE, PCOLCE2, PCSK6, PDCD1LG2, PDE3A, PDE4B, PDE5A, PDE8B, PDGFRL, PEG10, PEG3, PGM5, PHGDH, PHTF2, PI16, PIEZO2, PIMREG, PITPNM3, PITX1, PKD1L2, PKDCC, PKIA, PKMYT1, PLA2G4A, PLA2G6, PLAAT4, PLAT, PLCB4, PLCD3, PLCE1, PLCG2, PLEKHG1, PLEKHG4B, PLK1, PLK4, PLXNA2, PLXNA4, PLXNB3, PNPLA3, POC1B-GALNT4, PODNL1, PODXL, POLQ, POSTN, PPARG, PPP1R14A, PPP1R9A, PRAG1, PRC1, PREX1, PRICKLE4, PRIMA1, PROK1, PRORP, PRR11, PRSS3, PRUNE2, PSG3, PSG4, PSG5, PSG9, PTH1R, PTK2B, PTPN14, PTPRD, PTPRU, PTTG1, PTX3, PVR, PWP2, PYROXD2, PYURF, RAB11FIP2, RAB15, RAB27B, RABGAP1, RACGAP1, RAD51AP1, RAD54L, RAET1G, RAI2, RAP1GAP, RARB, RARRES1, RARRES2, RASA4B, RASGRF2, RASGRP1, RBM14-RBM4, RBM47, RFLNA, RGCC, RGMB, RGPD5, RGS2, RGS20, RHOJ, RHOU, RHPN1, RNASE4, RNASET2, RNF103-CHMP3, RNF144B, RNF152, RNF157, RNF17, RNF175, RNF182, RPGR, RPL41, RPSA2, RRAS2, RRM2, RSPO1, RSPO2, RSPO4, RTL3, RUBCNL, RUMY3, RUNX3, RXFP1, RYR2, SACK1D, SACS, SAMD11, SAMD12, SAPCD2, SBSPON, SCAMP5, SCG5, SCN1A, SCN9A, SCPEP1, SCUBE2, SDK1, SDK2, SECTM1, SELENOP, SEMA3A, SEMA4D, SEMA5A, SERPINE1, SERPINF1, SEZ6L2, SFRP2, SGK1, SGO1, SGO2, SH2D4A, SHC3, SHCBP1, SHOX, SIM1, SIRAL2, SIX2, SKA1, SKA3, SLC10A6, SLC14A1, SLC16A4, SLC1A2, SLC1A4, SLC1A7, SLC22A17, SLC24A3, SLC2A3, SLC2A5, SLC38A11, SLC45A1, SLC6A17, SLC6A9, SLC7A11, SLC7A14, SLCO2A1, SLX1A, SLX1B, SMN2, SMOC2, SMTN, SNCAIP, SNTG2, SNURF, SOD3, SORBS2, SORCS2, SORL1, SOX9, SPAG5, SPCS3, SPDL1, SPHKAP, SPRY1, SPTBN5, SPTLC3, SRGAP3, SRPX, SSC4D, SSC5D, ST8SIA2, STAC, STARD8, STC1, STEAP4, STK26, STK32B, STMN2, STMN3, STOX2, STRA6, STUM, STXBP2, STXBP6, SULF1, SUSD2, SUSD5, SYNE2, SYNGR1, SYNGR3, SYNPO, SYPL2, SYT1, SYT14, SYT15, SYT7, SYTL2, SYTL5, TACC3, TACSTD2, TAFA2, TAFA3, TAGLN, TAPBPL, TBC1D2, TBC1D3, TBC1D3C, TBC1D3E, TBC1D3I, TBC1D3L, TBX15, TBX3, TBX4, TCF21, TCN2, TDRD9, TEF, TENM2, TENT5B, TENT5C, TES, TGFB2, TGFBI, TGFBR1, THBS4, THOC3, THSD4, THSD7B, TIMP1, TIMP3, TINAGL1, TJP2, TK1, TLR4, TM4SF20, TM7SF2, TMEM130, TMEM132B, TMEM171, TMEM176A, TMEM176B, TMEM187, TMEM191B, TMEM204, TMEM25, TMEM47, TMTC1, TMTC2, TNC, TNFRSF11B, TNFRSF19, TNFRSF6B, TNFSF12-TNFSF13, TNFSF13B, TNFSF9, TNNC1, TNNT1, TOP2A, TOR4A, TP53TG3D, TPCN1, TPD52L1, TPM1, TPM2, TPX2, TRABD2A, TRAK1, TRAPPC3L, TREX1, TRIM39-RPP21, TRIM58, TRIM6-TRIM34, TRIP13, TROAP, TRPC3, TRPC6, TRPV1, TSHZ1, TSLP, TSPAN11, TSPAN13, TSPAN18, TSPAN33, TTC21B, TTK, TXLNB, TYMS, UACA, UBE2C, UBL4B, UCP2, VCAN, VIT, WARS1, WDR17, WDR62, WNK3, WNK4, WNT11, WNT16, WNT2B, WNT4, WNT9A, XRCC2, XRRA1, ZBTB46, ZDHHC2, ZFHX4, ZIC1, ZIC4, ZMAT1, ZNF365, ZNF367, ZNF436, ZNF469, ZNF536, ZNF595, ZNF599, ZNF630, ZNF804A, ZNF860, ZNF93, ZP3, ZWINT

Column: srep37637-s6.xls-F3H3-GeneSymbol
Caption: Supplementary Dataset 1
Genes (1161): A2M, A4GALT, ABHD14A-ACY1, ABHD17C, ABHD4, ABTB2, ACAN, ACAT2, ACKR3, ACKR4, ACOT1, ACSS1, ACTA2, ACTC1, ACTG2, ACVR2A, ACY1, ADA2, ADAM12, ADAM19, ADAM33, ADAMTS15, ADAMTS16, ADAMTS3, ADAMTS5, ADAMTSL1, ADARB1, ADCY1, ADCY4, ADGRD1, ADH1B, ADM, ADM2, ADORA2A, ADORA2B, ADRA1B, ADRA1D, ADRA2A, AGT, AGTR1, AK5, AKAP5, AKR1C1, AKR1C2, AKR1C3, ALDH1A1, ALDH1A3, ALDH1B1, ALPL, AMACR, AMIGO2, AMOT, AMZ1, ANGPTL1, ANGPTL4, ANK1, ANKH, ANKRD29, ANKRD33B, ANKRD9, ANLN, ANO1, ANO3, ANO4, ANO8, ANOS1, ANXA8, ANXA8L1, AOX1, APBB1IP, APBB2, APELA, APOBEC3B, APOD, APOE, APOL3, APOL4, AQP1, ARC, ARHGAP11B, ARHGAP26, ARHGAP31, ARHGAP6, ARHGEF16, ARHGEF28, ARID3B, ARID5A, ARL4C, ARRDC4, ARSG, ARSL, ARVCF, ASF1B, ASNS, ASPM, ASPN, ASTN1, ASTN2, ATAD5, ATP10A, ATP1B1, ATP8B3, ATP8B4, AURKA, AURKB, B4GALNT4, B4GALT1, BACE2, BAIAP2L1, BDH1, BGN, BHLHE40, BIRC5, BMF, BMP4, BOC, BRICD5, BST1, BUB1, BUB1B, C10orf105, C1QTNF2, C1QTNF3, C1R, C1orf21, C1orf226, C3orf80, C5orf46, CA11, CA12, CACNA1G, CACNA2D3, CACNG7, CADM1, CADPS, CALB2, CALD1, CAMK1D, CAMK2N1, CAPN6, CBS, CCBE1, CCDC102B, CCL2, CCN2, CCNB1, CCNB2, CCND2, CCNE2, CD200, CD24, CD302, CDA, CDC20, CDC25B, CDC25C, CDC42EP4, CDC45, CDC6, CDCA2, CDCA3, CDCA5, CDCA7, CDCA8, CDH18, CDH2, CDH3, CDHR3, CDK1, CDK15, CDK18, CDKN1A, CDKN2B, CDKN2C, CDON, CDT1, CELSR1, CEMIP, CENPA, CENPE, CENPF, CENPI, CENPK, CENPM, CEP55, CES1, CES4A, CFAP263, CFD, CGB7, CGNL1, CHDH, CHI3L1, CHLSN, CHPF, CHRM2, CHST2, CHTF18, CILP, CIP2A, CIT, CKAP2L, CKB, CLCNKB, CLEC2B, CLEC3B, CLSPN, CLUL1, CNN1, CNPY4, CNRIP1, CNTN1, CNTN4, CNTNAP3B, COL10A1, COL11A1, COL14A1, COL21A1, COL26A1, COL8A2, COL9A2, COMP, CORO7-PAM16, COXFA4L3, CP, CPA4, CPE, CPEB2, CPLANE2, CPN2, CPT1C, CPXM1, CPZ, CREB3L2, CREB5, CRISPLD2, CSF2RB, CSMD2, CSRP1, CTAGE4, CTSC, CTXN1, CX3CL1, CXCL1, CXCL12, CXCL14, CXCL3, CXCL5, CXCL8, CYFIP2, CYP26B1, CYP27C1, CYYR1, DACT1, DAPK2, DBNDD1, DCLK2, DCN, DEPDC1, DEPDC1B, DEPTOR, DGKI, DHCR24, DHCR7, DHFR, DIO2, DKK1, DKK2, DLGAP5, DLL1, DMD, DMKN, DNAI3, DNAJB9, DNAJC22, DNALI1, DPYSL3, DPYSL4, DSP, DTL, DUSP1, DUSP15, DUSP19, DUSP2, DYNC1I1, E2F1, E2F2, EBF1, EBF2, EBP, ECM2, EDIL3, EDN1, EDNRB, EFCAB13, EFHD1, EFNA5, EFNB3, EFR3B, EGF, EGFL6, EGFLAM, EGLN3, EGR1, EGR2, ELANE, ELN, EMILIN3, EMX2, ENC1, ENPEP, ENPP2, EOGT, EPB41L3, EPG5, EPHB6, EPOR, EPS8L1, ERCC6L, ERFE, ERN1, ESCO2, ESPL1, ETV6, EXO1, EXPH5, EXTL1, EYA1, EYA2, F10, F8A1, F8A3, FABP3, FADS2, FAHD2B, FAM111B, FAM131B, FAM167B, FAM171A2, FAM174B, FAM184B, FANCC, FANCD2, FANCI, FBLN2, FBN2, FBXL22, FBXO32, FDPS, FDXR, FGF13, FGF2, FGF7, FGFR2, FGGY, FHDC1, FIBCD1, FILIP1L, FKBP4, FLG, FLNB, FLRT3, FLT3LG, FMO1, FMOD, FN1, FNDC1, FNDC5, FOS, FOSB, FOXF2, FOXM1, FOXO1, FOXP1, FOXQ1, FRAS1, FRAT1, FRMD6, FRMPD4, FRRS1L, FRZB, FSD1, FSTL3, FXYD1, FZD4, FZD8, GABBR2, GADD45A, GADD45B, GALNT14, GALNT15, GALNT18, GATA2, GATA6, GBGT1, GBP3, GDF15, GDF6, GDF7, GDPD5, GFRA1, GGT1, GINS1, GINS2, GINS4, GIPC3, GIPR, GJA5, GLDN, GLUL, GNPTAB, GOLGA8O, GPC2, GPC3, GPCPD1, GPER1, GPM6B, GPR162, GPR173, GPR68, GPR78, GPRC5B, GPRC5C, GPSM2, GREM1, GRIA1, GRID1, GRIP2, GRTP1, GSDMD, GSTM5, GTSE1, GUCY1A1, GULP1, GXYLT2, H2AC19, H2AC6, H2BC5, HAPLN1, HBA1, HBEGF, HCFC1R1, HECW1, HELLS, HHAT, HIF1A, HJURP, HLX, HMMR, HMSD, HNMT, HOXD8, HPSE2, HR, HRCT1, HRH1, HROB, HS3ST6, HSD17B6, HSD17B8, HSPA4L, HSPB1, HTR2A, HTR2B, HTRA3, ICAM1, ICAM5, ID1, ID3, IER2, IFFO2, IFIT1, IFIT3, IFITM1, IGF1, IGF2, IGFBP3, IGFBP4, IGFBP5, IGFBPL1, IGSF10, IL11, IL17RB, IL1B, IL1R1, IL27RA, IL32, IL4I1, IL6, IL6R, INHBA, INHBB, INSIG1, INSRR, INSYN2A, INSYN2B, INTU, IQCN, IQGAP3, IRS1, ISG20, ISL2, ISLR2, ITGA11, ITGA6, ITGB1BP2, ITGB6, ITGBL1, ITPRIPL1, IVNS1ABP, JCAD, JPH2, JUN, JUNB, JUND, KANK4, KAZALD1, KCNA4, KCNAB3, KCNB2, KCNE4, KCNH1, KCNIP3, KCNJ6, KCNS2, KIF11, KIF14, KIF15, KIF18B, KIF20A, KIF20B, KIF26A, KIF26B, KIF2C, KIF4A, KIFC1, KIT, KLF15, KLF2, KLF4, KNL1, KNSTRN, KRT17, KRT18, KRT7, L1CAM, LAMA2, LAMA3, LAMA5, LAMB1, LAMB3, LANCL3, LARGE1, LCP1, LDB2, LDB3, LDLR, LDLRAD4, LEP, LFNG, LGR5, LIF, LIFR, LIMCH1, LIMK2, LIMS1, LMCD1, LMNB1, LOXL4, LPAR4, LPCAT2, LRATD1, LRATD2, LRFN5, LRRC15, LRRC17, LRRN3, LRRN4CL, LSAMP, LSS, LTBP1, LTBP2, LTBP4, LTK, LUZP2, LY6K, LY75, LY75-CD302, LYNX1, LYPLAL1, MAF, MAGED4, MALL, MAMDC2, MAMSTR, MAN1A1, MAN1C1, MAOA, MAP2K6, MAP3K7CL, MAP7, MAPT, MARVELD3, MASP1, MATN2, MBNL3, MCAM, MCM10, MCM7, MDM2, MELK, MEOX1, MEST, METTL24, MFAP3L, MGP, MICAL1, MICAL2, MICOS10-NBL1, MITF, MKI67, MKX, MME, MMP11, MMP24, MMP27, MMP9, MOB3B, MPHOSPH6, MPST, MRGPRF, MSC, MSI2, MT1E, MT1F, MT1G, MT1X, MT2A, MUC1, MXD3, MYBL2, MYCL, MYH11, MYH9, MYL3, MYLIP, MYO3B, MYO7B, MYOCD, MYOZ1, MYRF, NAALAD2, NALCN, NAP1L3, NBL1, NBPF3, NCAM1, NCAPG, NCAPG2, NCAPH, NDC80, NDNF, NDUFA7, NDUFC2-KCTD14, NECTIN4, NEIL3, NEK2, NETO1, NFE2, NFE2L3, NGFR, NHSL2, NID2, NLGN4X, NOMO3, NOTCH3, NOX4, NPIPA7, NPIPA8, NPNT, NPTX1, NPTX2, NR2F1, NR4A1, NR4A3, NRCAM, NRG1, NRK, NRP2, NRXN2, NRXN3, NTM, NTRK2, NUAK1, NUF2, NUSAP1, NUTM2A, NUTM2E, NYAP1, NYNRIN, OBSCN, ODC1, OGN, OLFM2, OLFML1, OPCML, ORC1, ORC6, OSBPL10, OSBPL6, OSGIN1, OSR1, OSR2, OXTR, P4HA2, P4HA3, PADI2, PALM, PALM2AKAP2, PAWR, PBK, PCBP3, PCDH10, PCDH19, PCDH7, PCLAF, PCLO, PCOLCE, PCSK9, PDE1A, PDE1C, PDE4A, PDE4B, PDE4D, PDE7B, PDGFD, PDGFRA, PDGFRL, PDK4, PDLIM4, PDLIM5, PDZD4, PEG10, PFKP, PGBD5, PGM5, PHACTR1, PHKG1, PHLDB2, PIANP, PIK3IP1, PIMREG, PIR, PKMYT1, PKNOX2, PKP2, PLA2G4A, PLA2R1, PLAC9, PLCB4, PLCG2, PLEKHA6, PLEKHA7, PLGRKT, PLK1, PLK3, PLK4, PLN, PLOD2, PLPP2, PLPP3, PLPP4, PLPP7, PLPPR3, PLSCR1, PLSCR4, PLXDC1, PLXDC2, PLXNA2, PLXNC1, PMEPA1, PNMA2, PNMA6A, PNMA8B, POC1B-GALNT4, PODXL2, POLE, POLQ, POLR2J2, POPDC3, POSTN, POU2F2, PPARG, PPARGC1A, PPDPF, PPFIA4, PPL, PPME1, PPP1R13L, PPP1R14A, PPP1R15A, PPP1R1B, PPP1R3C, PRAG1, PRC1, PRDM8, PRELP, PREX2, PRICKLE1, PRIMA1, PROS1, PRPS1, PRRG3, PRRT1, PRXL2A, PSAT1, PSCA, PSG4, PSG5, PSPH, PTCH1, PTGDS, PTGFR, PTGIS, PTGS1, PTGS2, PTH1R, PTN, PTPRB, PTPRE, PTPRQ, PTX3, PURG, PYURF, QPRT, RAB11FIP2, RAB20, RAB38, RACGAP1, RAD54L, RAI2, RAP1GAP, RARRES2, RASA4, RASA4B, RASGRP1, RASL10B, RASL11A, RASL11B, RASL12, RASSF5, RBM14-RBM4, RBM24, RBP1, RCAN2, RCOR2, RDH10, REC8, RECQL4, REV3L, RFLNA, RFLNB, RGMA, RGMB, RHBDF2, RHOBTB3, RHPN1, RIPOR2, RIPOR3, RNF103-CHMP3, RNF128, RNF144A, RNF175, ROBO2, ROGDI, RPL22L1, RPP25, RPS26, RPSA2, RRAD, RRM2, RSPH9, RSPO1, RSPO2, RSPO3, RSPO4, RTL3, RTN4RL1, RUMY4, RUNX2, RXFP1, S100A10, S100A4, S1PR1, S1PR3, SAA1, SACK1D, SALL2, SALL4, SAMD11, SAP30, SAPCD2, SBSN, SBSPON, SCAMP5, SCD, SCML1, SCN5A, SCN9A, SDK2, SDSL, SEC11C, SEC14L5, SECTM1, SEL1L3, SELENBP1, SELENOP, SELPLG, SEMA3A, SEMA3B, SEMA3C, SEMA3F, SEMA6D, SERP2, SERPINE1, SERPING1, SERPINI1, SESN3, SETBP1, SFMBT2, SFRP1, SFRP2, SFRP4, SGO1, SH3PXD2A, SH3TC1, SHANK2, SHB, SHC2, SHC4, SHCBP1, SHISA9, SHROOM3, SIPA1L2, SIRPB1, SIX1, SIX2, SKA3, SKIL, SLAMF8, SLC16A14, SLC16A4, SLC16A6, SLC16A9, SLC17A9, SLC1A3, SLC1A7, SLC22A23, SLC24A3, SLC26A7, SLC29A2, SLC29A4, SLC2A1, SLC2A12, SLC3A2, SLC43A2, SLC44A2, SLC67A1, SLC6A16, SLC6A6, SLC6A9, SLC7A11, SLC7A5, SLC9A9, SLCO2A1, SLITRK6, SLX1B, SMAD6, SMCO3, SMIM43, SMN2, SMOC2, SMPDL3A, SNED1, SNTB1, SNURF, SNX30, SOCS2, SOCS3, SOD3, SORBS1, SORBS2, SOX9, SP6, SPAG5, SPATC1L, SPC25, SPECC1, SPHK1, SPINT2, SPON2, SPP1, SPRY1, SPRY2, SPTLC3, SRD5A2, SREBF1, SRPX, SSTR1, ST6GAL2, ST6GALNAC5, ST8SIA1, STAC, STAT4, STEAP4, STK32B, STMN2, STMN3, STON1-GTF2A1L, STS, STUM, STXBP2, SULF1, SULT1A4, SUSD5, SV2A, SVEP1, SYNE2, SYNE3, SYNM, SYNPO2, SYT12, SYT15, SYT16, SYTL5, TACC3, TAFA2, TAS1R1, TAT, TBC1D3, TBC1D3E, TBC1D3L, TBC1D8, TCF19, TCF7L1, TCF7L2, TCIM, TDO2, TDRD12, TEDC2, TENM3, TENT5B, TENT5C, TES, TESK2, TEX2, TFPI2, TGFB2, TGFBI, TGFBR3, TGM2, THNSL2, THSD1, TIAM1, TIMP4, TK1, TLCD1, TLE1, TLL2, TMEM132B, TMEM150C, TMEM171, TMEM176B, TMEM191B, TMEM217, TMEM229B, TMEM255A, TMEM26, TMEM35A, TMT1A, TNFRSF10D, TNFRSF11B, TNFRSF1B, TNFRSF6B, TNFRSF8, TNFSF12-TNFSF13, TNFSF13B, TNFSF18, TNFSF4, TNS1, TNXB, TOP2A, TP53I3, TPM1, TPM2, TPST2, TPX2, TRERF1, TREX2, TRIM14, TRIM16, TRIM39-RPP21, TRIM58, TRIM6-TRIM34, TRIP13, TROAP, TRPM3, TRPV1, TRPV6, TSPAN18, TSPAN2, TSSK3, TTC9, TTK, TUBB3, TUFT1, TWIST2, TXLNB, TYSND1, UBE2C, UBE2QL1, UCP2, UHRF1, ULBP1, ULBP2, VIT, VSTM4, WDR62, WEE1, WNT10B, WNT9A, XPNPEP2, XRCC2, XYLT1, ZC3H12A, ZDHHC14, ZFHX2, ZFP36, ZFP36L2, ZNF185, ZNF281, ZNF367, ZNF385A, ZNF395, ZNF423, ZNF433, ZNF441, ZNF442, ZNF443, ZNF467, ZNF525, ZNF536, ZNF608, ZNF610, ZNF630, ZNF699, ZNF709, ZNF844, ZPLD1, ZSCAN18, ZWINT

Column: srep37637-s6.xls-H3A2-GeneSymbol
Caption: Supplementary Dataset 1
Genes (1317): A4GALT, ABCA6, ABCA7, ABCC6, ABCC9, ABHD14A-ACY1, ABLIM3, ACAN, ACE, ACKR3, ACKR4, ACOT4, ACP3, ACP5, ACSL5, ACSS1, ACTA2, ACTC1, ACTG2, ACTN1, ACTN4, ACVR2A, ADA2, ADAM11, ADAM12, ADAM19, ADAM33, ADAMTS15, ADAMTS16, ADAMTS8, ADARB1, ADCY4, ADGRG6, ADGRL1, ADH1B, ADIRF, ADORA1, ADORA2B, ADRA1B, AEBP1, AGBL3, AGTR1, AKAP5, AKAP6, AKNAD1, AKR1C1, AKR1C2, AKR1C3, ALDH1A1, ALDH1A3, ALDH1B1, ALPL, ALX1, ALX3, ALX4, AMDHD1, AMOT, AMY2B, AMZ1, ANG, ANGPTL1, ANGPTL2, ANKEF1, ANKRD29, ANKRD9, ANO1, ANO4, ANXA8, AOX1, APBB2, APCDD1, APOC1, APOD, APOE, APOL1, APOL3, AQP1, AQP9, AREG, ARHGAP26, ARHGAP31, ARHGAP45, ARHGEF16, ARID3B, ARL4A, ARL4C, ARL4D, ARSG, AS3MT, ASB5, ASPN, ASTN1, ASTN2, ATG16L2, ATP10A, ATP1B1, ATP6V0A1, ATP8B3, ATP8B4, ATXN7L2, AVEN, B3GALT2, B4GALNT3, B4GALNT4, B4GALT1, BAALC, BAIAP2L1, BATF2, BCAM, BCL7A, BDNF, BHLHE22, BHLHE40, BLTP3A, BMAL2, BMF, BMP2, BMP4, BMP6, BOLA2, BRINP1, BRIP1, BSCL2, BST2, C10orf105, C11orf87, C11orf96, C17orf107, C1QTNF2, C1QTNF3, C1QTNF6, C1R, C1RL, C1S, C1orf115, C1orf198, C1orf21, C3orf70, C3orf80, C4A, C5orf46, C8orf44-SGK3, CA11, CA12, CABLES1, CABYR, CACNA1A, CACNA1G, CADM1, CADPS, CALB2, CALD1, CALHM5, CAMK2N1, CAPN6, CARHSP1, CASP1, CASP10, CASS4, CBLN3, CBS, CBX2, CCBE1, CCDC102B, CCDC144A, CCDC170, CCDC69, CCDC81, CCDC85A, CCN2, CCN4, CCND2, CD200, CD302, CD34, CD36, CD4, CD40, CD55, CD7, CD9, CDA, CDC42EP4, CDH2, CDH3, CDH8, CDHR3, CDK15, CDKN1A, CDKN1C, CDKN2B, CDKN2C, CDON, CEBPA, CELSR1, CEMIP, CEP78, CES1, CES4A, CFB, CFD, CFI, CGNL1, CGREF1, CHI3L1, CHLSN, CHML, CHPF, CHRDL1, CHRM2, CHRM5, CHST2, CILP, CILP2, CISH, CIT, CKB, CLCNKB, CLDN23, CLEC11A, CLEC14A, CLEC3B, CLMB, CLTCL1, CLU, CLUL1, CMTM4, CNKSR2, CNKSR3, CNN1, CNTN3, COL10A1, COL13A1, COL14A1, COL21A1, COL26A1, COL4A1, COL8A1, COL8A2, COL9A2, COLEC12, COMP, CORIN, CORO7-PAM16, COXFA4L3, CPA3, CPA5, CPAMD8, CPE, CPEB2, CPN2, CPNE2, CPNE7, CPNE8, CPT1C, CPXM1, CPXM2, CPZ, CRACD, CRACR2A, CREB3L2, CRIM1, CRISPLD2, CRYBB1, CSDC2, CSF2RB, CSRNP3, CSRP1, CSRP2, CTAGE4, CTSC, CTSF, CTSH, CTXN1, CXCL1, CXCL12, CXCL3, CXCL5, CXCL8, CYBA, CYFIP2, CYGB, CYP24A1, CYP26B1, CYP27B1, CYP2W1, DAB1, DACH1, DACT1, DAPK1, DAPK2, DBNDD1, DBP, DCN, DCXR, DDAH1, DDIT4L, DENND2D, DEPTOR, DES, DGKI, DHCR7, DHRS11, DHRS7C, DIO2, DIO3, DIRAS3, DKK1, DKK2, DLG3, DLK2, DLL1, DMKN, DNAAF19, DNAI3, DNAJC22, DNAJC6, DNM1, DOK5, DORIP1, DPP4, DPYD, DRC11, DSP, DUSP1, DUSP15, DUSP2, DUSP4, DUSP6, DYNC1I1, EBF1, EBF3, EBF4, EBI3, EDIL3, EDN1, EDNRB, EEF1A2, EFHD1, EFNB3, EFR3B, EGF, EGFL6, EGFL7, EGR1, EGR2, EGR3, ELANE, ELFN2, ELN, ELOVL2, EMILIN3, EMX2, ENC1, ENDOD1, ENPEP, EOGT, EPB41L3, EPDR1, EPG5, EPHA3, EPHA4, EPHA5, EPHB6, EPHX2, EPPK1, ERAP2, EREG, ERN1, ESR1, ETV6, EXOSC9, EXPH5, EXTL1, EYA1, EYA2, F10, F2RL1, F2RL2, FAAH, FABP3, FADS1, FADS2, FADS3, FAM107B, FAM162B, FAM167B, FAM171A2, FAM187A, FAM20C, FAS, FBLN1, FBLN2, FBLN7, FBN1, FBP1, FBXL22, FBXO2, FBXO32, FDPS, FDXR, FGF13, FGF18, FGFR2, FHDC1, FHL2, FIBCD1, FILIP1L, FKBP4, FKBP7, FLG, FLNA, FLNC, FLRT3, FLT1, FLT3LG, FLVCR2, FMN1, FMNL1, FMNL2, FMO1, FMO3, FMO4, FMOD, FN1, FNDC5, FNIP2, FOS, FOSB, FOXD1, FOXF1, FOXF2, FOXL2, FOXL2NB, FOXO6, FOXQ1, FRAT1, FRMD3, FRMPD3, FRMPD4, FRZB, FST, FSTL3, FXYD1, FXYD5, FZD4, FZD8, GAA, GABBR2, GADD45A, GADD45B, GALNT14, GALNT15, GALNT17, GALNT18, GALNT3, GAP43, GAREM1, GAS1, GAS6, GASK1B, GATA2, GATD3, GBGT1, GBP1, GBP4, GCLM, GCNT4, GCOM1, GDF10, GDF15, GDF6, GDF7, GEM, GFRA1, GGT1, GJA5, GJB2, GLT8D2, GMPR, GNAO1, GNPTAB, GOLGA8O, GPC3, GPC4, GPCPD1, GPER1, GPM6B, GPR153, GPR162, GPR27, GPRC5B, GPRC5C, GPSM2, GREM1, GREM2, GRIA1, GRID1, GRIK4, GRIP2, GRTP1, GSDMD, GSTA1, GSTM5, GUCA1A, GUCY1A1, GUCY1A2, GULP1, GXYLT2, H2AC6, H2BC5, H4C14, HACD1, HACD2, HAPLN1, HAS3, HBEGF, HCFC1R1, HECW1, HES4, HEXD, HEYL, HGF, HHEX, HIF1A, HIVEP3, HLA-C, HLA-DMA, HLX, HNMT, HOMER1, HORMAD1, HOXA13, HOXC10, HOXC11, HOXC12, HOXC4, HOXC5, HOXC6, HOXC8, HOXC9, HOXD8, HR, HRCT1, HRH1, HS3ST6, HSD11B1L, HSD17B2, HSD17B6, HSD17B8, HSF4, HSPA4L, HSPB1, HSPB3, HSPB7, HTR2A, HTRA3, HYAL3, ICAM1, ID3, ID4, IDUA, IER2, IFI30, IFI44L, IFI6, IFIT1, IFIT3, IFITM1, IFITM2, IFITM3, IGF1, IGF2, IGF2BP3, IGFBP2, IGFBP3, IGFBP4, IGFBP6, IGFBPL1, IGSF10, IHO1, IL11, IL15RA, IL17RD, IL1R1, IL1RAPL1, IL27RA, IL2RB, IL32, IL4I1, IL6, IL7, INHBA, INHBB, INKA2, INSIG1, INSRR, INSYN2A, INTU, IQCJ-SCHIP1, IRX1, ISL1, ISL2, ISLR, ISLR2, ISM1, ITGA11, ITGA6, ITGA9, ITGB1BP2, ITGB4, ITGB6, ITGB8, ITIH3, ITM2C, JADE1, JCAD, JCHAIN, JMJD7, JPH2, JUN, JUNB, JUND, JUP, KANK4, KAZALD1, KCNAB3, KCNB2, KCND1, KCND3, KCNE4, KCNH1, KCNJ12, KCNJ2, KCNMB2, KCNN2, KCNQ3, KCNS2, KCNS3, KEL, KIAA1217, KIAA1671, KIAA1755, KIF26A, KIF26B, KIF5A, KIF5C, KIRREL3, KISS1, KITLG, KLF12, KLF15, KLF4, KLF7, KLHL13, KLHL3, KRT17, KRT19, KRT7, KRT80, KRTAP1-5, L1CAM, LAMA2, LAMA3, LAMA5, LAMB1, LAMB3, LAMC3, LARGE1, LBH, LCP1, LDB2, LDB3, LDLRAD4, LGALS3BP, LGR4, LGR5, LIAT1, LIF, LIMK2, LIPC, LMCD1, LMNTD2, LMOD1, LOXL4, LPAR1, LPAR6, LPCAT2, LPP, LRATD1, LRATD2, LRP1B, LRRC15, LRRC17, LRRC8B, LRRN3, LRRN4CL, LRRTM3, LTBP4, LUZP2, LY6E, LY6K, LY75, LY75-CD302, LYNX1, LYPD1, LYPD3, LYPD6, MAGED4, MALL, MAMDC2, MAMLD1, MAMSTR, MANSC1, MAOA, MAP2K6, MAP3K1, MAP3K14, MAP3K7CL, MAP3K9, MAP6, MAP7, MARK1, MARVELD3, MASP1, MATN2, MATN3, MCAM, MDFI, MDM2, MEOX1, MEOX2, MEST, MFAP3L, MFSD6, MGAT5B, MGP, MICAL2, MITF, MLPH, MME, MMP24, MMP27, MMP9, MPHOSPH6, MPPED2, MPST, MPZL3, MSX2, MT1B, MT1G, MT2A, MTUS1, MUC1, MUC20, MYBL1, MYH10, MYH11, MYH2, MYH9, MYL9, MYLIP, MYO1E, MYO7B, MYOCD, MYORG, MYOZ1, MYZAP, NALCN, NALF1, NAP1L2, NAP1L3, NAV3, NBPF3, NCAM1, NCAM2, NCKAP5, NDNF, NDUFA7, NECTIN4, NEDD4L, NEK7, NETO1, NFATC2, NFE2, NFIA, NFIB, NGFR, NHSL2, NID2, NIPAL2, NLGN4X, NLN, NOVA1, NPC2, NPIPA2, NPIPA5, NPTX1, NPW, NQO1, NR1H3, NR2F1, NRCAM, NREP, NRG1, NRP2, NTF3, NTM, NTN1, NTRK2, NUAK1, NUDT8, NUTM2A, NYAP1, NYNRIN, OAS2, OBSCN, OCLN, ODAD2, ODC1, OGA, OGN, OLFM2, OLFML1, OLFML2A, OLFML3, OLR1, OMD, OPCML, OPRL1, OSGIN1, OSR1, OSR2, OSTM1, PADI2, PALLD, PAM, PAPPA, PAWR, PCDH19, PCDHGC5, PCED1A, PCLO, PCOLCE, PCOLCE2, PCSK6, PCSK9, PDCD1LG2, PDE1A, PDE1C, PDE3A, PDE3B, PDE4A, PDE4B, PDE5A, PDE8B, PDGFD, PDGFRA, PDGFRL, PDLIM4, PDLIM5, PDLIM7, PEAR1, PFKFB3, PGBD3, PGBD5, PGM2, PGM5, PHACTR1, PHKG1, PHLDA1, PHYHD1, PI16, PIANP, PIEZO2, PIR, PITX1, PKD1L1, PKD1L2, PKDCC, PKIA, PKP2, PLA2G4A, PLA2R1, PLAAT4, PLAC8, PLAC9, PLCB4, PLCD3, PLCG2, PLD5, PLEKHA4, PLEKHA6, PLEKHA7, PLEKHB1, PLEKHG1, PLEKHG4B, PLEKHG5, PLN, PLOD2, PLP1, PLPP2, PLPP3, PLPP4, PLPP7, PLPPR4, PLSCR4, PLTP, PLXDC1, PLXDC2, PLXNA2, PLXNC1, PMAIP1, PNMA2, PNMA6A, PODXL, POPDC3, POU2F2, PPARG, PPARGC1A, PPDPF, PPL, PPME1, PPP1R13L, PPP1R14A, PPP1R3C, PPP1R9A, PRDM16, PRDX6, PRELP, PREX1, PREX2, PRICKLE1, PRICKLE4, PRKAR2B, PROK1, PROS1, PRPH2, PRPS1, PRR5L, PRRT1, PRRT2, PRSS3, PRUNE2, PRXL2A, PSAT1, PSG6, PSTPIP2, PTCH1, PTGDS, PTGFR, PTGIS, PTGS2, PTH1R, PTK2B, PTN, PTPN14, PTPRB, PTPRE, PTPRN, PTPRQ, PTPRU, PTS, PTX3, PWP2, PYCARD, QPRT, RAB38, RAC2, RADIL, RAET1G, RAI14, RAMP2, RAP2B, RARB, RARG, RARRES1, RASA4, RASA4B, RASGRP1, RASL10B, RASL11A, RASL12, RASSF5, RCAN2, REV3L, RFLNB, RGCC, RGMA, RGPD1, RGPD5, RGS14, RGS2, RHPN2, RIPOR2, RIPOR3, RNASE4, RNASET2, RND2, RNF103-CHMP3, RNF128, RNF144A, RNF144B, RNF157, RNF175, RNF182, ROBO2, RPL22L1, RPL41, RRAD, RSAD2, RSPO1, RSPO3, RSPO4, RTN4R, RTP4, RUBCNL, RUNX2, RUNX3, RXFP1, S100A3, S100A4, S1PR3, SAA1, SACK1H, SALL2, SBSN, SCD, SCG5, SCN1A, SCN2A, SCN3A, SCN5A, SCPEP1, SCUBE2, SDSL, SEC11C, SEC14L5, SEC16B, SECTM1, SEL1L3, SELENBP1, SELENOP, SELPLG, SEMA3B, SEMA3F, SEMA3G, SEMA4B, SEMA7A, SERP2, SERPINB10, SERPINE1, SERPINF1, SERPING1, SETBP1, SEZ6L2, SFMBT2, SFRP1, SFRP2, SFRP4, SH3TC1, SHANK2, SHBG, SHC3, SHISA9, SHOX, SHROOM3, SIAE, SIM1, SIPA1L2, SIX1, SLC10A6, SLC14A1, SLC16A14, SLC16A6, SLC16A9, SLC17A9, SLC1A3, SLC1A4, SLC22A15, SLC22A17, SLC22A23, SLC22A3, SLC25A23, SLC29A2, SLC2A12, SLC2A5, SLC30A1, SLC33A2, SLC35E2B, SLC38A11, SLC38A4, SLC39A8, SLC3A2, SLC43A1, SLC43A2, SLC44A2, SLC6A16, SLC6A6, SLC6A9, SLC7A11, SLC7A14, SLC7A5, SLC9A9, SLCO2A1, SLFN11, SLITRK6, SMAD6, SMCO3, SMIM43, SMPDL3A, SNCAIP, SNED1, SNTB1, SNX30, SOCS2, SOCS3, SOD3, SORBS1, SORBS2, SORCS2, SORL1, SOX12, SP6, SPATA13, SPATA22, SPATC1L, SPDL1, SPHK1, SPHKAP, SPINT2, SPP1, SPRY1, SPRY2, SPRY4, SPTBN5, SRD5A2, SREBF1, SRGAP3, SSTR1, ST6GAL2, ST6GALNAC5, ST8SIA2, STAMBPL1, STARD8, STAT4, STC1, STMN2, STMN3, STMND1, STRA6, STXBP2, STXBP6, SULT1A3, SUPT3H, SUSD2, SV2A, SVEP1, SYCE1L, SYNE3, SYNGR1, SYNGR3, SYNM, SYNPO2, SYPL2, SYT1, SYT12, SYT14, SYT7, SYTL2, TAFA3, TAGLN, TAT, TBC1D3C, TBC1D3I, TBC1D8, TBX1, TBX15, TBX4, TBX5, TCEAL7, TCF7L1, TCIM, TCN2, TDO2, TDRD12, TEKT4, TENM2, TENM3, TENT5C, TES, TESK2, TEX29, TFAP2A, TFEB, TGFB2, TGFBI, TGFBR1, TGFBR3, TGM1, TGM2, THOC6, THSD7B, TIAM1, TIMP4, TINAGL1, TLE1, TLL2, TLR4, TM4SF20, TM7SF2, TMCO4, TMEM108, TMEM130, TMEM132B, TMEM176A, TMEM176B, TMEM204, TMEM217, TMEM229B, TMEM26, TMEM35A, TMEM59L, TMT1A, TMTC2, TNFRSF10D, TNFRSF19, TNFRSF6B, TNFRSF8, TNFSF10, TNFSF13B, TNFSF18, TNFSF4, TNIP3, TNNT1, TNS1, TNS2, TNS4, TNXB, TP53I3, TP53TG3D, TPD52L1, TPM1, TPM2, TRABD2A, TRAK1, TRAM1L1, TRAPPC3L, TRIM2, TRIM6-TRIM34, TRPC3, TRPM3, TRPV1, TSHZ1, TSLP, TSPAN11, TSPAN18, TSPAN2, TSPAN33, TSPOAP1, TTC39C, TTC9, TUBB3, TUFT1, TWIST2, TYSND1, UBA7, UBE2QL1, UBL4B, ULBP2, USP44, VASH2, VCAN, VIT, VLDLR, VNN1, VSIR, VSTM2L, VSTM4, VWA5A, VXN, WNK4, WNT10B, WNT11, WNT16, WNT2B, WWC1, WWC2, XDH, XPNPEP2, XYLT1, YPEL4, YY2, ZACN, ZDHHC14, ZDHHC2, ZFHX2, ZFP36, ZFP36L2, ZIC1, ZIC4, ZNF185, ZNF281, ZNF385A, ZNF395, ZNF423, ZNF433, ZNF44, ZNF442, ZNF467, ZNF497, ZNF525, ZNF699, ZNF789, ZNF844, ZP3, ZPLD1
